Paper: PMC11272565
Gene lists read by software from the paper's tables and supplementary files (Rummagene). Names were converted to human gene symbols, whatever the organism studied; row order is not kept.

Column: Table3.XLSX-supplementary_table3-V1
Genes (218): TSPAN4 SLC43A3 GLRX COL1A1 PSG2 STC1 OXTR NPPB TNC GFPT2 FHL2 GNG11 COL6A2 IL6 C1R IGFBP7 ANXA6 TREM1 IL7R PPP2R2B MYBL1 MYLK PLPP3 ADGRG6 RARRES1 MT1H CEMIP SERPINE1 G0S2 MAGEC1 HLA-DRB1 BIRC3 PLSCR4 IL1RAPL1 PSG5 ADGRE1 PSG9 RFTN1 NFE2 SCG5 MT1M CDH11 LOXL2 CDC45 RAB31 TPM2 KLRC3 CXCL1 VIM RRM2 SERPINA3 KCNS1 NT5E SLC2A6 COL3A1 FSTL1 DPP4 C1S TFPI2 LXN HLA-DPB1 PLA2G4C PTGIS ARMCX2 ALDH1A2 CPZ MYL9 HSD11B1 CPS1 COL5A1 VEGFC ABCA1 THEMIS2 FOXF1 PSG6 SULF1 AKAP12 HSD3B1 COL6A1 NR3C2 GSTT2 ITGA5 ANGPTL4 GPX7 ZCCHC24 HLA-DPA1 YPEL1 IGFBP4 PLIN2 SERPINB9 SLCO2A1 QSOX1 PCOLCE PTGS2 PAPSS2 FBN1 CCN1 ENC1 CD70 CALB2 FMNL1 PSG1 CHI3L1 ITGBL1 EMP3 IL32 TAF7L HLA-DRA CDH2 TNFRSF11B CDKN2C IL15 EREG RHOBTB1 TAGLN TMPRSS3 HS3ST3A1 PSG3 KRT81 NNMT OTULINL ARMCX1 TGFB2 FHL1 ANPEP EVI2B GRAMD1B LOX ROR1 LTB IL13RA2 EVI2A HERC5 APOE TIMP1 DCN CCNB2 PMP22 PAPPA FAP DIO2 ANKRD1 TIMP4 CST6 COL1A2 CCN2 FBXO2 FN1 SPOCK1 OLFML1 PTX3 ARNT2 VTN PNMA2 BDNF MME AOX1 CXCL3 COLEC12 TFPI QPRT L1CAM CCL2 CFB PSG4 TNFAIP6 SRPX POSTN HEG1 C1QL1 RRAD OLFML3 SERPING1 KLK6 PTGER2 NAV3 NPTX1 TGM2 PADI2 KCTD14 ASPM LTBP2 COTL1 LAPTM5 HPCAL1 CHN1 GAS1 PSG7 RARRES2 NEFH ANXA3 THBS2 FBLN2 ZEB1 PIEZO2 NRP1 TMEM255A AEBP1 CXCL2 IL24 MT1E CSGALNACT1 P3H2 WWTR1 EFHD1 SPARC AXL IL1R1 CYP11A1 BMP4 NFE2L3 CD14 APOL3 FPR1 CA9 DAB2 CDH12 TM4SF4

Column: Table3.XLSX-supplementary_table3-V2
Genes (72): CH25H FAM163A PROM1 TRIM36 KCTD12 ATF3 CALB1 LCP1 GPC4 CCNA1 BAGE COBL FGF2 SNX10 DNAJC6 TAF1A GLIPR1 SEMA3A ANKRD2 FEZ1 SOCS2 NR2E1 EPB41L2 FAM216A GNG4 TRMT13 PLGRKT A2M GAL NMD3 FAR2 LAMP3 KCTD3 DNM3 ALOX12 CCND2 FZD3 HACD1 MTERF1 NOP16 AGTPBP1 PRDM13 MAK16 EPB41L3 TBL1XR1 WDR3 MRPL42 NIP7 FJX1 ZNF165 NLGN4X PTER LPL IL1RAP PSAT1 SOHLH2 PLAAT1 ZNF227 TMEFF1 POLR1F RRP15 STAC MAGEA12 IL11 TMEM40 KHDRBS3 ODC1 DUSP4 OSMR BEX4 NEFM SH3GL2

Column: Table3.XLSX-supplementary_table3-V3
Genes (121): MMP12 PSCA GATA3 VSNL1 NYNRIN GABRP LGALS7 TMEM176B CEL MB TLR5 AQP3 OLFML2A UBD DEFB1 SCEL RNF128 FGFR3 EGFL6 SLC39A2 SECTM1 BEST2 TNNI2 CYP4B1 TSPAN1 SERPINF1 CP CLCA4 GABRE TMT1A NTS CLEC7A ANXA10 KRT4 VGLL1 PLA2G10 ANO1 MPPED2 PAX9 SLC1A3 CALML3 HPGD MUC1 ATP6V1B1 SPON2 PLAC8 DUOX2 UGT1A6 BCL2L14 PRSS3 CEACAM5 SYCP2 SCGB1A1 TMPRSS4 GDPD2 PADI3 KRT1 MMP13 MUC16 CYP26A1 LUM GSTM1 CALML5 SLC2A10 ALPP BHLHE41 KLK11 ST6GALNAC2 LY6D HCAR3 KLK10 UPK1B CDH5 SERPINB13 SAGE1 ADIRF ACKR3 ATP12A IRAG2 CFI MAOA PLCE1 SELENBP1 PDZK1 FOS PRODH DUOX1 MSLN MMP10 COL5A2 ALPG CCN6 CYP24A1 UGT1A4 VTCN1 BCAS1 LYPD1 FMO3 TMEM176A HSD17B3 HCLS1 TGM1 CLDN8 DSC3 MGAM GALNT12 MUC4 SUSD4 CXCL6 SEMA6D TPPP3 ARHGDIB CA2 ANXA9 KRT13 PLAAT4 MSMB KRT19 TJP3 APOL1 DHRS9

Column: Table3.XLSX-supplementary_table3-V4
Genes (139): S100P FAT2 BDKRB1 KRT14 KYNU TMEM8B LCN2 IFI6 DEPP1 HSPB3 APOBEC3G SPRR2B SERPINB5 PI3 HS3ST1 SAA4 RSAD2 WNT7A ZBED2 KRT17 FYB1 INAVA ZNF750 PDZD2 RPS4Y1 GBP2 S100A7 CXCL11 KRT15 IFITM1 NCF2 CAVIN3 RAB38 SLCO1B3 ERAP2 MTSS1 SAMD9 CCL20 KRT34 RHCG RNF39 IL36G SLC15A3 HSD17B2 PLAU IL1A SOD2 OAS1 IRF7 MMP7 RIGI ECM1 DSG3 SPRR1A RTP4 EHF DHCR7 SERPINB7 GJB5 ECM2 MAGEC2 PRMT8 TRIM22 AIM2 C1orf116 GBP1 IFIT1 MMP28 HERC6 BMP2 CXCL10 MAFB SERPINB3 INHBA PTGS1 TLR2 TIMP3 NHLH2 OASL TNFAIP3 S100A9 KRT6B IVL CORO1A IDO1 PSMB9 OLR1 SPRR1B OAS3 ACE2 LYPD3 SERPINB2 RAPGEF3 IFI44L IFIH1 ALOX15B THBD S100A8 ISG15 KRT16 GCNT3 IL1RN TMEM140 VNN1 SERPINA1 MPZL2 HMGCS1 WNT4 XAF1 BBOX1 IFIT3 IL1B IFIT2 IFI44 CLCA2 F3 KRT23 KLK7 P2RY6 FGFBP1 ID1 MMP1 RASIP1 S100A14 KLK8 HBEGF PGLYRP4 PDZK1IP1 REG1A SAA1 MX1 MX2 IRF6 SERPINB4 HBE1 OLFM4 OAS2 GPNMB TNFSF10

Column: Table3.XLSX-supplementary_table3-V5
Genes (149): TYRP1 GSTA4 FGF3 CYP1A1 SLIT2 WIF1 UCHL1 TCIM ABCC2 IGFBP5 IGF1 GPRC5B FBN2 CHGB NELL1 CABYR TMEM158 ATF5 POU3F2 BAMBI AKR1C2 GSTA1 NTRK2 DNAH9 ADH7 RRAGD WNT5A SCG2 GSTM3 ALDH1A1 CRYAB TUBB2B FGF13 TENM4 AKR1C3 TCF4 CRMP1 C6orf15 PDE8B LRIG1 CES1 CYP4F3 DYNC1I1 CLIC5 GPX2 SERPINI1 PLEKHB1 RASL11B TMEM47 CXCL14 GSTM2 CST1 GPC3 PRKD1 AKR1C1 CYFIP2 RASGRP1 OSGIN1 PTPRE INSM1 PENK NEFL TDO2 EDNRB ENTPD3 RAB6B NXF2 TFF3 MATN3 SV2B RNF144A KIF1A CHL1 COCH GUCY1B1 PRAME SMPX PIPOX ADAM23 SLC7A11 SNTB1 MFAP5 PTPRZ1 DIRAS2 TBX3 HCK KIF5C COLGALT2 PTPRD FGFR1 SOX2 NRN1 PELI2 PCDH17 FGF9 TSPAN7 GRB10 PTPRO SPP1 TSPAN12 OLFM1 DACH1 ALDH3A1 SPARCL1 F13A1 EN2 GJB1 TSPYL5 MAP1B INHBE CXCL12 RORA MAGEA11 PLPPR4 BEX1 SLC9A2 PROX1 CEP112 CACNA2D3 CPEB1 ODAM KCND2 ETV5 SHC2 CYP4F11 CHRDL1 GYPC NPTX2 LEF1 DLX5 CAVIN2 NR0B1 NRXN3 HEY1 TOX3 DIRAS3 SPRY4 MAGEA4 NRCAM CHODL DKK2 NELL2 CXCR4 DPYSL3 FXYD6 SV2A FOXA2 NAP1L2 AKR1B10

Column: Table3.XLSX-supplementary_table3-V6
Genes (76): DLK1 COL15A1 RGS5 FABP6 TRHDE DNM1 TNF GPX3 ZNF423 ERBB2 SFRP1 CLDN10 MLPH BNC2 EGFL7 CTAG1B ADGRF5 NPR3 ELMO1 TFF1 CLBA1 LPXN PTH2R PYCR3 MGP LRP3 SLC25A21 ACTG2 CCL5 KRT75 CADM1 APBA2 PDE4B RAD54L IRAK3 P2RX5 NCOR2 APLNR MYBL2 TMEM156 APLP1 ECEL1 GLDC TMEM100 HOXC10 RGL1 CTAG2 CNIH3 HNMT FHOD1 PPP1R9A KRT7 ETV1 EMID1 ATP6V0E2 SOSTDC1 SPANXC PNOC ZNF239 SLC12A7 OGDHL RGS4 EYA4 ADA2 TNNC1 NKX2-5 VCAN CEACAM6 CA14 NINJ2 TUBA1A CDH18 LIF EEF1A2 CA12 FAM107A
